Gene lists read by software from the paper's tables and supplementary files (Rummagene). Names were converted to human gene symbols, whatever the organism studied; row order is not kept.

Genes (10): HIF1A, OCLN, ACTB, VIL1, CLDN1, CXCL8, CLDN2, MKI67, MUC2, CLDN8
Column: jjz064_suppl_supplementary_material.docx-1-Gene
Caption: 5% CO2 for at least 30 min, 500 μl human expansion medium [HM] [see **Supplementary Table 1, available as Supplementary data at ECCO-JCC online**]  Click here for additional data file

Genes (21): TNFRSF9, CASP8, CCL20, CCL2, CXCL10, IL7, TNFSF10, CXCL8, CD40, CXCL5, CXCL11, CXCL6, CXCL1, ADA, KITLG, DNER, IL18R1, CSF1, CXCL9, CDCP1, LIF
Column: jjz064.nxml--Unnamed_0
Caption: and basolateral medium, respectively (>2-fold change, paired Wilcoxon adj.p <0.05; BUT versus CTRL [see **Table 2**)  Differentially expressed proteins in apical [n = 80, 20 individuals/four treatment conditions] and basolateral media samples [n = 80, 20 individuals/four treatment conditions] from treated monolayer cultures of UC patients [n = 10] and non-UC controls [n = 10] versus the negative control condition of these culturesProtein symbol4E-BP1ADACASP8CCL20CD40CDCP1CSF1CXCL1CXCL10CXCL11CXCL5CXCL6CXCL9DNERFlt3LIL18R1IL7IL8LIFMCP1SCFSTAMPBTGFαTNFRSF9TRAILuPA

Paper: PMC6764103
